Paper: PMC8818928
Source: Rummagene, which extracts columns of genes from supplementary tables. Genes are given as human symbols even where the study used another organism, and not in the table's order.

Column: mmc1.docx-0-Supplementary_Table_1_Targeted_Panel_Gene_list; mmc1.docx-0-Supplementary_Table_1_Targeted_Panel_Gene_list_1; mmc1.docx-0-Supplementary_Table_1_Targeted_Panel_Gene_list_2
Caption: Supplementary Figures and Tables
Genes (35): PDGFRB NF1 DDR2 MTHFR BCL2L11 CYP2C19 FRG1 CDH1 MAP2K2 SDC4 FBXW7 XRCC1 AKT3 GSTM1 NQO1 SMARCB1 U2AF1 RB1 PBRM1 PTEN JAK1 SMAD2 ERCC1 ATM CREBBP KIT RHOA EGFR CDKN1B BTK STK11 KRAS ARAF TPMT HGF

Column: mmc1.docx-0-Supplementary_Table_1_Targeted_Panel_Gene_list_3
Caption: Supplementary Figures and Tables
Genes (34): NRAS PTPN11 SOX2 GATA4 UGT1A1 CD274 HRAS ATR PDCD1 MTOR JAK2 GSTP1 TET2 SETD2 CTNNB1 FGFR1 RICTOR LRP1B ARID1A CYP2D6 RECQL4 MED12 TSC1 ALK DHFR ERBB2 CDKN2A CDK4 KMT2A PIK3CA BRAF NF2 ERCC2 SMAD3

Column: mmc1.docx-0-Supplementary_Table_1_Targeted_Panel_Gene_list_4; mmc1.docx-0-Supplementary_Table_1_Targeted_Panel_Gene_list_5
Caption: Supplementary Figures and Tables
Genes (35): ROS1 NFE2L2 CDKN2B VEGFA GSTT1 DNMT3A FGFR3 CYP3A4 APC ARID2 QKI ERBB3 RELN PDCD1LG2 SMAD4 TGFBR2 NTRK1 PIK3CD GNAS TSC2 SF3B1 CDK6 BRCA1 ERCC4 KDR CYLD IDH1 MYC LZTR1 ATRX KMT2C CD74 AKT1 STAG2 MET

Column: mmc1.docx-0-Unnamed_6; mmc1.docx-0-Unnamed_7
Caption: Supplementary Figures and Tables
Genes (35): NBN STAT3 ERBB4 CYP2B6 IDH2 SMARCA4 KMT2D ASXL1 GRIN2A DPYD FLT4 FAT1 HDAC9 CDA MLH1 MAP2K1 AR CYP3A5 TYMS BRIP1 SBDS PDGFRA CHEK2 KEAP1 AKT2 PIK3R1 AXL SLC34A2 CDK8 NTRK3 RET WRN TP53 RAF1 NOTCH1
